Paper: PMC9771797
Gene lists read by software from the paper's tables and supplementary files (Rummagene). Names were converted to human gene symbols, whatever the organism studied; row order is not kept.

Column: 41390_2022_Article_1955.nxml--Symbol
Caption: Technologies was used to quantify gene expression. The genes of interest (listed in Table **1**)  List of genes examined in the hearts of fetal and preterm sheepATP2A2COL1A1COL3A1GATA4IGF-1IL-1bIL-18MMP9MYH7NPPAPPARAPPARGC1ARYR2SLC8A1TIMP2TGFβ1TLR4TNFVEGFA
Genes (16): ATP2A2 COL1A1 COL3A1 GATA4 IL18 MMP9 MYH7 NPPA PPARA PPARGC1A RYR2 SLC8A1 TIMP2 TLR4 TNF VEGFA
